Paper: PMC4331523
Source: Rummagene, which extracts columns of genes from supplementary tables. Genes are given as human symbols even where the study used another organism, and not in the table's order.

Column: pone.0112655.s002.xlsx-PPARa_hits-GENE
Caption: **S2 File**  Oshida et al.xlsx.Contains 1) list of probesets and genes in the PPARα signature; and 2) description of biosets that activate or suppress PPARα discussed in this study.(XLSX)  Click here for additional data file
Genes (142): NR1D1, ABCA1, GK, PAX5, EIF2AK3, CREB3L3, HDAC4, E2F1, PFKL, FGF1, SERPINA1, MTDH, EPS8, MTF1, TSC22D4, HSD17B4, RAD23A, SCD, NR0B2, CREBBP, RORA, CDKN1A, ATXN2, PPARGC1A, NCOR1, MAT1A, EIF2AK1, PPARGC1B, ERBB2, FOXA3, NFE2L2, NRF1, POR, HFE, TNFSF14, TAL1, MPG, PPARA, P2RY13, POU1F1, HNF4A, FOXL1, FGF21, PROP1, TXNRD1, FOXO1, E2F7, FOXA1, CSH2, USF1, RPS6, IL6ST, LAMTOR2, SIRT6, LIPE, FOXA2, RXRA, TRIM28, ABCB4, LEPR, ZFP36L2, AKT1, PEX5, AHR, IRS1, ATF4, UGCG, NR2C2, IRS2, ITPRID2, EPAS1, RB1, KLF1, CNOT3, GBA1, CHGA, FFAR4, VHL, APOE, SGPL1, HIF1A, ERCC1, TOB1, IFNG, PDSS2, TRIM24, APOB, EP300, STAT1, GATA1, KEAP1, GHR, TNFAIP3, ACADM, SOCS3, DBI, IKBKB, MAPK14, DICER1, SRF, ERRFI1, PCTP, FXN, MYSM1, PNPLA2, STAT5A, MAPK8, E2F3, CFTR, FAH, GNMT, GHSR, LDLR, ERN1, NR1I2, TGM2, MYD88, MET, CETP, MYC, FKBP1A, ESRRG, BMI1, LEP, CAV1, XPA, ZFPM1, HGF, NR1H2, CEBPA, NR3C1, AGER, E2F8, SIRT1, TXNIP, POU4F1, RARA, EBF1, KLF15, HRAS, SMARCB1, TGFB1
